Paper: PMC4477648
Source: Rummagene, which extracts columns of genes from supplementary tables. Genes are given as human symbols even where the study used another organism, and not in the table's order.

Column: supp_gkv355_nar-00300-f-2015-File004.xlsx-Sheet1-Unnamed_4
Caption: SUPPLEMENTARY DATA
Genes (197): ABHD1 ACTC1 ACTL10 AGMAT AKR1C3 ALB ALDOC AP4B1 APEX2 ARL1 ARL11 ARL4A BECN1 BOD1L2 C1QBP C5orf24 C7orf25 CCL1 CCL14 CCT8 CD5L CDC26 CDC6 CFAP300 CLNS1A CLSPN CMC2 CNIH1 COMMD2 COPS6 CPT2 CRIPTO3 CRISP2 CYP3A7 DCLRE1B DEMA1 DPEP3 DUXA DYNAP ECHDC1 EFCAB9 EIF1AX ERAP2 ERMN ETAA1 FAM47C FAM50B FANCD2OS FBXO48 FCRL4 FFAR2 FGA FKBP7 FLG FTMT G3BP2 GDF9 GNG11 GOT1L1 GPATCH11 GPHA2 GPR32 H2BC17 H3C12 HAVCR2 HEATR1 HERPUD1 HINT3 HLA-DMB HS3ST1 HSPA6 HTR1F IDI2 IER5 IFITM3 IFNW1 IL37 IL38 ISLR KBTBD7 KCNE4 KCNJ13 KIF23 KRT6B KRTAP12-2 KRTAP5-9 LAMTOR5 LCE1B LETMD1 LYVE1 MAGEA8 MCM6 MED17 MOB4 MPLKIP MPZL2 MRPL10 MRPL11 MT1A MUL1 MYF5 NAA38 NCBP2 NDUFB4 NDUFV3 NIT2 NOP2 NPPA NSMCE3 NUDT13 NUDT2 OFD1 OR4D2 OR4K2 OR6S1 PABPC3 PAPOLB PATE1 PCDHB11 POU5F1B PRAMEF22 PRAMEF7 PRPF4 PRSS1 PSMB4 RAB9B RAD9B RBM18 RCN2 RECQL REXO2 RFC5 RHOV RIOK1 RNASE2 RNF6 RNPC3 RPL35 RPS19BP1 RTL3 RXFP3 S100A12 SAV1 SCG2 SEC11C SEC61B SLC25A11 SLC25A27 SLC25A28 SLC36A2 SLFN12L SLK SMC4 SMG8 SMN1 SMN2 SNRPC SPCS2 SPDYC SPDYE8 SRP54 SRSF10 STAP1 SUMO2 TAF11 TCEANC2 TERF2IP THAP10 TMED2 TMEM140 TMEM179B TRIM51 TRIML2 TSLIG3A UBD UFL1 UQCC3 UQCRQ UTP14C VPS29 ZNF165 ZNF234 ZNF239 ZNF280B ZNF287 ZNF311 ZNF35 ZNF441 ZNF562 ZNF582 ZNF589 ZNF622 ZNF670 ZNF736 ZNF737 ZNF766 ZXDB

Column: gkv355.pdf-4-Unnamed_0
Genes (19): ARHGAP31 BMP8A CCNY CD24 ELFN1 HIC1 IGF2BP2 MDK MYBL1 MYO9B NDRG2 PDCD4 PDK1 PIM1 RAB12 RAB3D RET RICTOR THAP12

Column: supp_gkv355_nar-00300-f-2015-File005.xlsx-Table_Pol2_SLQS-Table_S1-VK_The_genes_that_Pol2_binding_regions_are_highly-enriched_with_SLQS_could_be_biologically_specific
Caption: SUPPLEMENTARY DATA
Genes (281): A4GALT ACAP3 ACE ADAP1 AGPAT3 AHRR ANKRD12 ANXA2 ARHGDIA ARHGEF1 ARHGEF17 ARRDC1 ASPNAT ASS1 ATXN2L AUTS2 BAHCC1 BCAR1 BCOR BMI1 BRI3 C2CD2 CACNA2D2 CALML4 CAMTA1 CARHSP1 CBFA2T3 CBS CBX8 CCDC9 CCDC92 CD247 CD99L2 CDV3 CDYL CHLSN CLIP1 CNIH2 COL23A1 COMMD3-BMI1 COQ8A CSK CSNK1E CTBP1 CTDSPL CXXC5 CYBA DAB2IP DBP DDR1 DHX37 DIP2C DIPK1B DNMT3A DPYSL2 DSTYK DYRK2 E2F3 ECE1 EFNB2 EGFL7 EHBP1L1 EIF4G1 ELF4 EMID1 ENG ESRRA EXD3 FAAP20 FADS2 FAM171A1 FASN FBRSL1 FERMT3 FLI1 FLNA FLNC FOSL2 FOXC1 FOXO1 FOXO3 FOXP4 FSTL3 FZR1 GLI1 GLI4 GNAS GPC1 GPR155 GPR157 GRK2 GSE1 HDAC7 HIC1 HLA-C HMGA1 HSPG2 HTT IGF2BP3 IL17D INPP5B INPP5D JADE1 JADE2 JARID2 JAZF1 KAT6B KAZN KBTBD11 KCNAB2 KCNQ1 KCTD15 KDM4B KIFC2 KLF10 KLF13 KLF3 KMT2C LDLRAD4 LETM1 LFNG LMTK3 LPCAT1 LRP3 LZTS2 MAFA MARVELD1 MAZ MCFD2 MCOLN3 MED16 MEMO1 MFHAS1 MGAT4A MGLL MIDEAS MKNK2 MTCL2 MTSS2 MXI1 MYH9 MYO1G N4BP3 NBEAL2 NCOA2 NCOR2 NCS1 NECAB3 NEK6 NETO2 NFATC1 NFATC2 NFIC NHSL3 NICOL1 NKD1 NOXA1 NRARP OSBP2 OSBPL3 PAN3 PANX2 PAX5 PC PCBP4 PDLIM2 PER3 PFKFB3 PFN1 PHF19 PIEZO1 PIK3CD PIM1 PKMYT1 PLEC PLEKHG2 PPARGC1B PPP1R16B PPP1R9B PPP4R1 PREX1 PRPS2 PRR7 PSMA7 PTK2B PTPN6 PTPRE PTPRN2 PTPRU PURA PUSL1 QKI R3HDM4 RABEP1 RAC2 RAI1 RASA3 RASSF4 RASSF8 RGS3 RHOF RNF103-CHMP3 RNF213 RNFT2 RNPC3 RNPEPL1 RUNX3 RXRA SACK1H SAMD11 SBNO2 SEMA7A SEPTIN9 SH2B3 SH2D3C SH3BP2 SH3GL1 SH3PXD2A SHANK3 SHB SIK1 SKI SLC1A5 SLC48A1 SMAD7 SMARCD3 SOCS6 SOS1 SPRING1 SPTSSA SS18L1 STRN4 SYMPK TAF4 TBC1D10B TCF7 TFEB TLE5 TMC4 TMC6 TMC8 TMEM134 TMEM54 TNFRSF12A TNFSF9 TNRC18 TONSL TP73 TRAF3 TRAP1 TSPAN32 TSPAN4 TSPOAP1 TTC7A TXNRD2 UBE2E1 UBE2I UBE2S UBTF UBXN6 UNCX UNKL USP6NL VOPP1 VPS9D1 WDR1 WIZ WNT10A ZBTB7A ZFPM1 ZFTRAF1 ZMIZ1 ZNF385A ZNF467 ZNF516 ZNF580 ZNF664 ZNF740 ZNF787 ZSWIM8 ZYX
